Paper: PMC5604996
Gene lists read by software from the paper's tables and supplementary files (Rummagene). Names were converted to human gene symbols, whatever the organism studied; row order is not kept.

Column: pone.0184903.s004.docx-0-Human_Gene
Caption: differentially regulated probes were shared between both the head and trunk tissues (S1 Fig, **S2 Table**)  List of probes differentially regulated in both head and trunk tissues from b3glct-/- embryos.(DOCX)  Click here for additional data file
Genes (145): AANAT ADPRS AHSA1 ALG5 AMY1A ANGEL1 AP4M1 APLNR ARHGAP20 ARHGEF10L AXDND1 B3GLCT BLOC1S3 BRAP C17orf75 C6 CACNA1H CASP1 CAST CBLN4 CCDC172 CD46 CEL CEP19 CLCN7 CLDN3 CLDN7 CPT1A CRYGS CSRNP1 CTRL CUEDC2 CYB5D2 CYBC1 CYFIP1 CYP2W1 DARS2 DENND3 DGLUCY DHRS13 DSCAM ECE2 ECI2 EEF2 EFEMP2 EHD1 EIF1AX FAIM FBXO16 FCGRT FGD4 FICD FRMPD1 FSD1L FTCDNL1 GANC GCDH GFRA2 GIMAP1-GIMAP5 GPR55 GRIA1 GZMM HES5 HIRIP3 HIVEP1 HOATZ HPS3 ID2 IER3IP1 IFI44 IFI44L IL11RA INTS6 KANSL2 LIN7C LMAN2L LTN1 MAMDC2 MANBA MASP1 MATK ME1 MED11 MFSD2B MICAL3 MIF MLPH MTHFSD MTX1 MYBL2 NABP1 NECTIN2 NLRP1 NRIP1 NRN1L NT5C2 NUCKS1 PAFAH1B2 PARP9 PKM PLA2G4C PM20D1 PNP PPT2 PRUNE2 PTBP1 PTH2R PTPRB RAB11FIP5 RAMP1 RGCC RGR RIPK4 RMP64 RPP40 RSPO1 SAMSN1 SCOC SCRN3 SERPINA1 SERPINA12 SERPINA4 SERPINH1 SGMS2 SIRT5 SLC1A4 SLC23A3 SLC37A4 SLC51A SLC7A2 SPTY2D1 ST6GAL2 SYNGR3 TMEM235 TMEM245 TRIM35 TRMT10C TSLIG3B TSTD1 TTC38 UGT2A1 UGT2B10 WASHC1 WDR27 ZNHIT1
